Source: Rummagene, which extracts columns of genes from supplementary tables. Genes are given as human symbols even where the study used another organism, and not in the table's order.

Genes (20): NRN1, CA12, EDN1, CP, CD248, LIPN, TMEM156, FBP1, CARD11, FSTL1, MMP8, ORM1, IRS1, PDLIM4, CAMP, G0S2, GAL3ST4, RFPL2, CYP19A1, EGR1
Column: 13072_2021_383_MOESM6_ESM.xlsx-overlap-OVERLAP_OF_DIFFERENTIALLY_EXPRESSED_GENES
Caption: calcitriol, using a fold-change threshold of two. Amongst cells of paediatric origin, there were 1**6**  Additional file 6. Differentially expressed genes, vitamin D vs no vitamin D

Genes (34): HSPA2, ABI3BP, S1PR1, RTN1, IL18BP, NOS3, ADAMTS3, CMA1, MFAP5, CD1C, EBI3, ADAMTS7, SRGAP3, NEUROG3, GGTA1, ALOX15B, RYR1, COL6A2, CD1B, PPP2R2B, CD320, LAX1, IL19, FABP3, ARL4C, EPHB3, PDGFB, CCL13, C1QB, CES3, ADGRG1, FOLR2, RGS1, MCOLN2
Column: 13072_2021_383_MOESM6_ESM.xlsx-overlap-Unnamed_1
Caption: calcitriol, using a fold-change threshold of two. Amongst cells of paediatric origin, there were 1**6**  Additional file 6. Differentially expressed genes, vitamin D vs no vitamin D

Genes (17): NPR2, PPP1R9A, RAD9B, EGLN3, IFI44L, GPR157, FN1, FOSB, ADAM12, SGPP2, KAZN, LYVE1, IL24, SPINK6, CBR3, TNFRSF9, CORO6
Column: 13072_2021_383_MOESM6_ESM.xlsx-overlap-Unnamed_2
Caption: calcitriol, using a fold-change threshold of two. Amongst cells of paediatric origin, there were 1**6**  Additional file 6. Differentially expressed genes, vitamin D vs no vitamin D

Paper: PMC7863270 (part 3 of 3)
